Source: Rummagene, which extracts columns of genes from supplementary tables. Genes are given as human symbols even where the study used another organism, and not in the table's order.

Genes (216): ABRACL, ACTB, ACTG1, ANXA2, ARL6IP1, ARL6IP5, ARPC3, ASPM, ATF3, ATP5F1C, ATP5MC1, ATP5PF, ATP5PO, ATP6V0E1, AURKB, BANF1, BRK1, BTG1, C12orf75, C1QBP, CACYBP, CALR, CAMK1, CAPG, CCL1, CCL3, CCL3L3, CCL4, CCL4L2, CCL5, CCNA2, CCNB1, CCT2, CCT6A, CD3D, CD52, CD63, CD70, CDCA8, CDK1, CDKN3, CEBPD, CENPF, CKLF, CKS1B, CKS2, COX6B1, COX7A2, COX8A, COXFA4, CRIP1, CSF2, CSKMT, CSNK2B, CST7, CSTB, CTSC, CTSW, CXCR3, CXCR6, CYBA, DAD1, DBI, DBN1, DLGAP5, DUT, EIF4A1, EMP3, ERH, ERRFI1, FABP5, FCGR3A, GABARAP, GNG5, GNLY, GSTP1, GZMA, GZMB, GZMH, H1-4, H1-5, H2AX, H3C1, H4C3, HCST, HEXIM1, HLA-DQA1, HLA-DRA, HLA-DRB1, HLA-DRB5, HMGA1, HMGB1, HMGB2, HMGN2, HOPX, HSP90AA1, HSP90AB1, HSPA8, HSPD1, HSPE1, IFNG, IL13, IL2RA, IL2RG, IL32, IL5, IMPDH2, INPP4B, ISG20, ITM2B, JPT1, JUN, KIR2DL3, KIR2DL4, KIR3DL1, KLRC1, KLRD1, KPNA2, LAG3, LGALS1, LSM2, LSM4, LTA, LTB, MACF1, MAFA, MB, MBNL1, MKI67, MRPL51, MT-ATP8, MT-ND1, MT-ND5, MT-ND6, MYL6, NCR3, NDFIP2, NDUFA11, NDUFAB1, NDUFC2, NHP2, NKG7, NME1, NPM1, NUSAP1, OSM, PCLAF, PDCD5, PDIA6, PHLDA1, PLAAT4, PLK1, PLK2, PLPP1, POMP, PPA1, PPIB, PRDX1, PRDX3, PRF1, PRKCA, PRMT1, PSMA2, PSMB2, PSMB3, PSME1, PSME2, PTTG1, RAN, RANBP1, RASD1, RCBTB2, RNASEK, RND1, RPL15, RPL22L1, RPS17, RRM2, S100A4, SEC11C, SEC61B, SH2D2A, SH3BGRL3, SKP1, SMC4, SNRPB, SNRPD1, SNRPE, SPCS1, SRGN, SRM, STMN1, TESC, TIGIT, TMBIM6, TMEM50A, TMPO, TNFRSF18, TNFRSF4, TNFSF10, TOP2A, TPM4, TPX2, TRAPPC1, TRMT112, TUBA1B, TUBB, TUBB4B, TYMS, TYROBP, UBE2C, UBE2S, UBE2T, UQCRH, XCL1, XCL2
Column: mmc5.xlsx-Table_S4-Unnamed_1

Paper: PMC13710556
